Source: Rummagene, which extracts columns of genes from supplementary tables. Genes are given as human symbols even where the study used another organism, and not in the table's order.

Genes (50): THBD, NFKBIA, C3, CXCL8, PMP22, SLC16A10, GSN, SPP1, IFI27, IER3, SLCO2B1, CHIT1, HBEGF, NUPR1, CXCL3, PLAUR, CCL2, CCL13, RGCC, CCL3L1, CCL4, VEGFA, TPM1, ICAM1, IL1RN, RNASE1, MRC1, CXCL2, OLR1, MMP19, ARHGAP18, CD81, CD14, ABL2, F13A1, IL1B, FCGBP, MIF, ALOX5AP, PLAU, LMNA, NR4A3, IL10, TREM2, COLEC12, STAB1, YWHAH, CCL4L2, FN1, FOSB
Column: Table2.xlsx-Sheet1-Top_50_marker_genes_of_each_TAMs_clusters

Genes (48): NR1H3, CXCL9, BIRC3, STAT1, TYMP, MT2A, LIPA, PSME2, CALR, LGALS2, EBI3, IL32, PRDX1, VAMP5, LGALS3, ATP5MC3, TNFSF10, PLA2G7, MGLL, LAP3, ACP5, SLAMF7, TXN, COXFA4L3, PLEK, GBP5, GPNMB, DNASE2, MMP9, GBP1, CD9, TNFSF13B, CD40, ATOX1, TAP1, CYP27A1, APOC1, PPA1, PLAAT4, WARS1, CALHM6, CXCL10, FABP5, ISG20, IL4I1, GBP4, ISG15, IL18BP
Column: Table2.xlsx-Sheet1-Unnamed_1

Genes (49): MCOLN1, SDC3, NRP2, APOE, MPEG1, PHACTR1, WWP1, PDK4, LILRB5, MAF, ATP1B1, HES1, SELENOP, DST, HSPH1, HSPA1B, VCAM1, ARL4C, LGMN, CCL3L3, OTOA, HSPA1A, NABP1, SLC40A1, MS4A4A, CCL3, HNRNPU, EGR1, KCNMA1, CCNL1, ABCA1, CPM, CXCL12, CCL4, FUCA1, CD163, SLC1A3, IDI1, GADD45B, MS4A7, VMP1, IGF1, TNFAIP2, JUN, NBEAL1, DNAJB1, MAFB, LIPA, DNAJA4
Column: Table2.xlsx-Sheet1-Unnamed_2

Genes (50): CD74, RNASE1, CTSZ, GRN, CD9, NPC2, MAFB, CTSD, APOC1, FCGR2A, TMEM176B, HLA-DRA, C1QB, IL4I1, TGFBI, C1QC, CXCL9, CTSB, SDS, GPNMB, SPP1, TYMP, HLA-DQA1, LGALS3, LGMN, CXCL10, HLA-DMB, HLA-DPA1, OLR1, C1QA, PSAP, FTL, HLA-DMA, HLA-DRB1, MS4A6A, HLA-DRB5, NUPR1, MSR1, PLD3, CTSL, FCGR3A, TREM2, CD68, LYZ, APOE, RGS1, SGK1, CD14, HMOX1, CAPG
Column: Table2.xlsx-Sheet1-Unnamed_3

Genes (50): RPL6, HLA-DQB1, LTB, PLD4, HLA-DQB2, RPL32, FCER1A, PPA1, CORO1A, AREG, CD1C, RPLP0, RPS7, RPS3, RPS2, CD1E, RPL5, RPL30, RPL13, HLA-DPA1, CLEC10A, RPS5, RPL18, RPL18A, ATP5MC2, CST3, RPS4X, COTL1, RPS13, RACK1, RPS18, EIF3L, EEF1A1, RPS3A, RPS8, RPL4, RPS24, RPS23, NAPSA, EEF1B2, HLA-DPB1, HLA-DQA1, LGALS2, RPS14, LIMD2, RPL19, JAML, RPL29, RPL7A, RPL41
Column: Table2.xlsx-Sheet1-Unnamed_4

Genes (47): IFITM2, DNAJA4, HSPA1A, HSPE1, FKBP4, BAG3, EREG, DNAJB4, S100A6, FCN1, S100A9, G0S2, HSPD1, FGR, ASGR1, HSP90AA1, UBB, HSPA6, HSPA1B, HSP90AB1, UBC, LILRA5, ZFAND2A, SLC25A37, HSPH1, IER5, CD52, CD300E, S100A4, CACYBP, RPL39, STXBP2, DNAJA1, TIMP1, S100A8, CSTA, DNAJB1, CD55, HSPA8, LST1, RPL36A, HSPB1, RGS2, CFP, VCAN, COTL1, MRPL18
Column: Table2.xlsx-Sheet1-Unnamed_5

Genes (50): DTYMK, PCNA, CDKN3, CDK1, UBE2C, LYZ, ASPM, TUBB, HMGB1, TUBA1C, HMGN2, CCNB2, TPX2, H4C3, OSM, CENPX, RETN, TMEM106C, BIRC5, CKS1B, FN1, H1-4, IDH2, RAN, TYMS, HMGB2, LMNB1, PTTG1, CENPF, YWHAH, H2AZ2, H2AX, CENPM, DEK, TK1, STMN1, TUBA1B, MKI67, JPT1, TOP2A, CDC20, DUT, H2AZ1, H1-5, MCM7, MCEMP1, FBP1, NUSAP1, TMPO, ALOX5AP
Column: Table2.xlsx-Sheet1-Unnamed_6

Paper: PMC11994707
